Paper: PMC6467388
Source: Rummagene, which extracts columns of genes from supplementary tables. Genes are given as human symbols even where the study used another organism, and not in the table's order.

Column: pone.0215471.s001.xlsx-Target-designed-Unnamed_5
Caption: were determined on the basis of Ensembl 91 according to rat genome version rn6/RGSC6.0 (**S1 File**)  Supporting information (Table).(XLSX)  Click here for additional data file
Genes (1569): A4GALT AACS ABAT ABCA1 ABCD1 ABCD2 ABO ACAA2 ACACA ACACB ACAD9 ACADL ACADM ACADS ACADSB ACADVL ACAT1 ACAT2 ACER1 ACER2 ACER3 ACHE ACLY ACO1 ACO2 ACOT1 ACOT12 ACOT2 ACOT4 ACOT7 ACOX1 ACOX2 ACOX3 ACSBG1 ACSBG2 ACSL1 ACSL3 ACSL4 ACSL5 ACSL6 ACSM1 ACSM3 ACSM4 ACSM5 ACSS1 ACSS2 ACSS3 ACTB ACTR10 ACTR1A ACYP1 ACYP2 ADCY2 ADH4 ADH5 ADH6 ADH7 ADPGK AEBP2 AFMID AGK AGL AGPAT1 AGPAT2 AGPAT3 AGPAT4 AGPS AGRP AHCY AKR1A1 AKR1B1 AKR1C1 AKR1C3 AKR1D1 AKT1 AKT1S1 AKT2 AKT3 ALDH1A1 ALDH1A3 ALDH1B1 ALDH1L1 ALDH1L2 ALDH2 ALDH3A1 ALDH3A2 ALDH3B1 ALDH5A1 ALDH6A1 ALDH7A1 ALDH9A1 ALDOA ALDOB ALDOC ALG1 ALG10 ALG11 ALG12 ALG13 ALG14 ALG2 ALG3 ALG5 ALG6 ALG8 ALG9 ALOX12 ALOX12B ALOX15 ALOX15B ALOX5 ALOX5AP ALPI ALPL AMACR AMBRA1 AMD1 AMDHD2 AMT AMY1A ANGPTL3 ANGPTL4 ANXA1 APLF APOA1 APOA2 APOA4 APOA5 APOB APOBEC1 APOC1 APOC2 APOC3 APOE APOO APOOL ARSA ARSB AS3MT ASAH1 ASAH2 ASF1A ASF1B ASH1L ASH2L ASIP ASMT ATG13 ATG7 ATIC ATP12A ATP1A1 ATP1A2 ATP1A3 ATP1A4 ATP1B1 ATP1B2 ATP1B3 ATP1B4 ATP4A ATP4B ATP5F1A ATP5F1B ATP5F1C ATP5F1D ATP5F1E ATP5MC1 ATP5MC2 ATP5MC3 ATP5ME ATP5MG ATP5PB ATP5PD ATP5PF ATP5PO ATP6AP1 ATP6V0A1 ATP6V0A2 ATP6V0A4 ATP6V0B ATP6V0C ATP6V0D1 ATP6V0D2 ATP6V0E1 ATP6V0E2 ATP6V1A ATP6V1B1 ATP6V1B2 ATP6V1C1 ATP6V1C2 ATP6V1D ATP6V1E1 ATP6V1E2 ATP6V1F ATP6V1G1 ATP6V1G2 ATP6V1G3 ATP6V1H ATRN ATRNL1 ATXN3 AZIN1 B3GALNT1 B3GALT1 B3GALT2 B3GALT4 B3GALT5 B3GALT6 B3GAT1 B3GAT2 B3GAT3 B3GNT2 B3GNT3 B3GNT4 B3GNT5 B3GNT6 B3GNT7 B4GALNT1 B4GALT1 B4GALT2 B4GALT3 B4GALT4 B4GALT5 B4GALT6 B4GALT7 B4GAT1 BAAT BAD BAP1 BDH1 BDH2 BECN1 BHMT BIRC5 BMI1 BNIP3 BNIP3L BPGM BPTF BRAF BRCC3 BRD1 BRD2 BRD3 BRD4 BRD7 BRDT BRF1 C1GALT1 C1GALT1C1 CAB39 CAB39L CALM1 CALM2 CALM3 CALML3 CALML5 CAMKK1 CAMKK2 CANT1 CAPZA1 CARM1 CASTOR1 CASTOR2 CAV1 CAV2 CBL CBLB CBLC CBR1 CBR3 CBS CBX2 CBX4 CBX5 CBX6 CBX7 CBX8 CCNE1 CDIPT CDK2 CDO1 CDS1 CDS2 CEL CEPT1 CERK CH25H CHAF1A CHAF1B CHAT CHCHD3 CHCHD4 CHCHD6 CHD1 CHDH CHI3L1 CHIA CHIT1 CHKA CHKB CHPF CHPT1 CHST1 CHST10 CHST11 CHST12 CHST13 CHST14 CHST15 CHST2 CHST3 CHST4 CHST5 CHST7 CHSY1 CHSY3 CLIP1 CMAS CMPK1 COLGALT1 COLGALT2 COMT COX11 COX15 COX17 COX4I1 COX4I2 COX5A COX5B COX6A1 COX6A2 COX6B1 COX6B2 COX6C COX7A2 COX7A2L COX7B COX7C COX8A COX8C COXFA4 CPE CPT1A CPT1B CPT1C CPT2 CRAT CREBBP CRK CRKL CRLS1 CROT CRYL1 CS CSAD CSGALNACT1 CSGALNACT2 CSNK2A1 CSNK2A2 CSNK2B CTH CXXC1 CYB5R1 CYB5R2 CYB5R3 CYC1 CYP11A1 CYP11B2 CYP17A1 CYP19A1 CYP1A1 CYP1A2 CYP1B1 CYP27A1 CYP27B1 CYP2E1 CYP2R1 CYP2U1 CYP39A1 CYP46A1 CYP4A11 CYP51A1 CYP7A1 CYP7B1 CYP8B1 DAD1 DAXX DCTN1 DCTN2 DCTN3 DCTN4 DCTN5 DCTN6 DCXR DDIT4 DDOST DEGS1 DEGS2 DEPDC5 DEPTOR DERA DGAT1 DGAT2 DGKA DGKB DGKD DGKG DGKI DGKQ DGKZ DHCR24 DHCR7 DHDH DHFR DLAT DLD DLST DMGDH DNAJC19 DNM1L DNMT1 DNMT3A DNMT3B DOK1 DOLK DOLPP1 DOT1L DPAGT1 DPF3 DPM1 DPM2 DPM3 DPY30 DSE DYNC1H1 DYNC1I1 DYNC1I2 DYNC1LI1 DYNC1LI2 DYNLL1 DYNLL2 DYNLRB1 DYNLRB2 DYNLT1 DYNLT3 EBP ECHS1 EED EEF2 EEF2K EGFR EHHADH EHMT1 EHMT2 EIF4A1 EIF4B EIF4E EIF4E2 EIF4EBP1 ELK1 ELOVL2 ELOVL4 ELOVL5 ELOVL6 ENO1 ENO2 ENO3 ENPP1 ENPP2 ENPP3 ENPP6 ENPP7 EP300 EPHX2 ERBB2 ETFA ETFB ETFDH ETNK1 ETNK2 EXOC2 EXOC3 EXOC4 EXOC5 EXOC6 EXOC7 EXT1 EXT2 EXTL1 EXTL2 EXTL3 EZH1 EZH2 F2RL2 FADS1 FADS2 FASN FBP1 FBP2 FBXW11 FCSK FDFT1 FDPS FDX1 FDXR FEZ1 FH FIG4 FIS1 FKBP1A FLCN FLOT1 FLOT2 FNIP1 FNIP2 FOLH1 FOLR1 FOLR2 FOXO1 FOXO3 FPGS FPGT FTCD FUNDC1 FUT1 FUT2 FUT4 FUT7 FUT8 FUT9 FXYD2 G6PC1 G6PC3 G6PD GAA GAD1 GAD2 GAL3ST1 GALC GALE GALK1 GALK2 GALM GALNS GALNT1 GALNT10 GALNT11 GALNT12 GALNT13 GALNT14 GALNT16 GALNT17 GALNT18 GALNT2 GALNT3 GALNT4 GALNT5 GALNT6 GALNT7 GALNTL5 GALNTL6 GALT GAMT GANAB GANC GAPDH GAPDHS GART GBA1 GBA3 GBE1 GCDH GCH1 GCK GCKR GCNT1 GCNT2 GCNT3 GCSH GDAP1 GDE1 GFER GFPT1 GFPT2 GFUS GGH GGPS1 GGT1 GGT5 GGT6 GGT7 GGTA1 GHRL GHSR GK GK2 GLA GLB1 GLCE GLDC GLO1 GLYCTK GMDS GMPPA GMPPB GNAS GNB1 GNE GNG12 GNMT GNPAT GNPDA1 GNPDA2 GNPNAT1 GNS GOT1 GOT2 GPAA1 GPAM GPAT2 GPAT3 GPAT4 GPD1 GPD1L GPD2 GPI GPLD1 GPX1 GPX2 GPX3 GPX5 GPX6 GPX7 GPX8 GRB10 GRB14 GRB2 GRHPR GRPEL1 GRPEL2 GSK3A GSK3B GUSB GYG1 GYS1 GYS2 H2AX H2AZ1 H3-3A H3-3B H6PD HACD1 HACD2 HACL1 HADH HADHA HADHB HAGH HAO1 HAO2 HAT1 HCFC1 HDAC1 HDAC10 HDAC11 HDAC2 HDAC3 HDAC4 HDAC5 HDAC6 HDAC7 HDAC9 HEXA HEXB HIBCH HIF1A HIRA HJURP HK1 HK2 HK3 HMGCL HMGCR HMGCS1 HMGCS2 HNMT HPGDS HPSE HPSE2 HRAS HS2ST1 HS3ST1 HS3ST2 HS3ST3A1 HS3ST3B1 HS3ST5 HS6ST1 HS6ST2 HS6ST3 HSD11B1 HSD11B2 HSD17B1 HSD17B10 HSD17B12 HSD17B2 HSD17B3 HSD17B4 HSD17B6 HSD17B7 HSD17B8 HSD3B2 HSD3B7 HSPA9 HYAL1 HYAL2 HYAL3 HYAL4 ICMT IDH1 IDH2 IDH3A IDH3B IDH3G IDI1 IDS IGF1 IKBKB IL4I1 IMMP1L IMMP2L IMMT IMPA1 IMPA2 ING2 INPP1 INPP4A INPP4B INPP5A INPP5B INPP5D INPP5E INPP5J INPP5K INPPL1 INSR IP6K1 IPMK IPPK IRS1 IRS2 ISYNA1 ITPK1 ITPKA ITPKB JAK2 JARID2 JMJD1C KAT2A KAT2B KAT5 KAT6A KAT6B KAT7 KAT8 KDM1A KDM1B KDM2A KDM2B KDM3A KDM3B KDM4A KDM4B KDM4C KDM4E KDM5A KDM5B KDM5C KDM6B KDM7A KDM8 KDSR KHK KIF1B KIF5A KIF5B KIF5C KL KMT2A KMT2B KMT2C KMT2D KMT2E KMT5A KMT5B KMT5C KRAS L2HGDH L3MBTL1 LALBA LAMTOR1 LAMTOR2 LAMTOR3 LAMTOR4 LAMTOR5 LBR LCAT LCLAT1 LCT LDHA LDHAL6B LDHB LDHC LDHD LEP LEPR LFNG LHPP LIPA LIPC LIPE LIPF LIPG LPCAT1 LPCAT2 LPCAT3 LPCAT4 LPGAT1 LPIN1 LPL LSS LTA4H LTC4S LYPLA1 LYPLA2 MACROH2A1 MACROH2A2 MAN1A1 MAN1A2 MAN1B1 MAN1C1 MAN2A1 MAN2A2 MAP2K1 MAP2K2 MAPK1 MAPK10 MAPK3 MAPK8 MAPK9 MAPKAP1 MAT1A MAT2A MAT2B MBD1 MBD2 MBD4 MBOAT1 MBOAT2 MC2R MC3R MC4R MC5R MCAT MCEE MCPH1 MDC1 MDH1 MDH2 ME1 ME2 ME3 MECP2 MECR MEN1 MFF MFN1 MFN2 MFNG MGAM MGAT1 MGAT2 MGAT3 MGAT4A MGAT4B MGAT4C MGAT4D MGAT5 MGAT5B MGLL MGRN1 MICOS10 MIEF1 MIEF2 MINPP1 MIOS MIOX MIPEP MKNK1 MKNK2 MLST8 MLYCD MMUT MOCS1 MOCS2 MPC1 MPI MRAP MRM2 MSMO1 MSRB2 MSRB3 MTAP MTF2 MTFMT MTFP1 MTHFD1 MTHFD1L MTHFD2 MTHFD2L MTHFR MTHFS MTMR6 MTMR7 MTOR MTR MTRR MTX1 MTX2 MVD MVK MYSM1 NAGA NAGK NANOG NANP NANS NAP1L1 NASP NCK1 NCK2 NCOA6 NDST1 NDST2 NDST3 NDST4 NDUFA1 NDUFA10 NDUFA11 NDUFA12 NDUFA13 NDUFA2 NDUFA3 NDUFA5 NDUFA6 NDUFA7 NDUFA8 NDUFA9 NDUFAB1 NDUFB10 NDUFB11 NDUFB2 NDUFB3 NDUFB4 NDUFB5 NDUFB6 NDUFB7 NDUFB8 NDUFB9 NDUFC2 NDUFS1 NDUFS2 NDUFS3 NDUFS4 NDUFS5 NDUFS7 NDUFS8 NDUFV1 NDUFV2 NDUFV3 NEU1 NEU2 NEU3 NEU4 NME2 NME4 NNMT NPL NPRL2 NPRL3 NRAS NSD1 NSD3 NSDHL NUDT3 OAZ1 OAZ2 OAZ3 OCRL ODC1 OGA OGDH OGDHL OGT OLAH OPA1 OPTN ORC1 OXA1L OXCT1 OXSM PAFAH1B1 PAFAH1B2 PAFAH1B3 PAFAH2 PAGR1 PAM PAM16 PANK1 PAOX PARD6A PARL PAXIP1 PBRM1 PC PCCA PCCB PCGF1 PCGF3 PCGF5 PCGF6 PCK1 PCK2 PCMT1 PCSK1 PCSK2 PCYT1A PCYT1B PCYT2 PDCD4 PDE3A PDE3B PDHA1 PDHA2 PDHB PDHX PDK1 PDK2 PDK3 PDK4 PDP1 PDP2 PDPK1 PECR PEMT PEX11G PEX13 PEX14 PFKFB1 PFKFB2 PFKFB3 PFKFB4 PFKL PFKM PFKP PGAM1 PGAM2 PGAM5 PGAP1 PGD PGF PGK1 PGK2 PGLS PGM1 PGM2 PGM2L1 PGM3 PGP PGS1 PHB2 PHC1 PHC2 PHC3 PHF1 PHF19 PHF2 PHF8 PHKA1 PHKA2 PHKB PHKG1 PHKG2 PHOSPHO1 PHPT1 PHYH PI4K2A PI4K2B PI4KA PI4KB PIGA PIGB PIGC PIGG PIGH PIGK PIGL PIGM PIGN PIGO PIGP PIGQ PIGS PIGT PIGU PIGV PIGW PIGX PIK3C2A PIK3C2B PIK3C2G PIK3C3 PIK3CA PIK3CB PIK3CD PIK3CG PIK3R1 PIK3R2 PIK3R3 PIK3R4 PIK3R5 PIK3R6 PIKFYVE PINK1 PIP4K2A PIP4K2B PIP4K2C PIP5K1A PIP5K1B PIP5K1C PISD PKLR PKM PLA2G10 PLA2G12A PLA2G12B PLA2G15 PLA2G1B PLA2G2A PLA2G2C PLA2G2D PLA2G2F PLA2G3 PLA2G4A PLA2G4B PLA2G4E PLA2G4F PLA2G5 PLA2G6 PLA2G7 PLB1 PLCB1 PLCB2 PLCB3 PLCB4 PLCD1 PLCD3 PLCD4 PLCE1 PLCG1 PLCG2 PLCZ1 PLD1 PLD2 PLD6 PLOD3 PLPP1 PLPP2 PLPP3 PLSCR3 PLTP PML PMM1 PMM2 PMPCA PMPCB PMVK PNLIP PNLIPRP1 PNLIPRP2 PNMT PNPLA6 PNPLA7 POFUT1 POFUT2 POLDIP3 POMC POMGNT1 POMT1 POMT2 POR PPA1 PPA2 PPARG PPARGC1A PPM1E PPM1F PPP1CA PPP1CB PPP1CC PPP1R3A PPP1R3B PPP1R3C PPP1R3D PPP1R3E PPP2CA PPT1 PPT2 PRDM16 PRDM2 PRDM6 PRDM8 PRDM9 PRKAA1 PRKAA2 PRKAB1 PRKAB2 PRKACA PRKACB PRKAG1 PRKAG2 PRKAG3 PRKAR1A PRKAR2A PRKAR2B PRKCA PRKCB PRKCG PRKCI PRKCQ PRKCZ PRKN PRKX PRMT1 PRMT2 PRMT3 PRMT5 PRMT6 PRMT7 PRPS1 PRPS1L1 PRPS2 PRR5 PRR5L PRXL2B PTDSS1 PTDSS2 PTEN PTGDS PTGES PTGES2 PTGES3 PTGIS PTGS1 PTGS2 PTPMT1 PTPN1 PTPN11 PTPRA PTPRF PTS PXN PYGB PYGL PYGM QDPR RAC1 RAF1 RAG2 RANBP2 RAPGEF1 RASA1 RB1CC1 RBBP4 RBBP5 RBBP7 RBKS RENBP RFNG RFT1 RGN RHEB RHOA RHOQ RHOT1 RHOT2 RICTOR RING1 RNF2 RNMT ROMO1 RPE RPIA RPN1 RPN2 RPS6 RPS6KA1 RPS6KA2 RPS6KA3 RPS6KA6 RPS6KB1 RPS6KB2 RPTOR RRAGA RRAGB RRAGC RRAGD RRN3 SAA4 SAMM50 SARDH SAT1 SC5D SCARB1 SCD SCD5 SCP2 SDC1 SDC3 SDHA SDHB SDHC SDHD SEC16A SESN2 SETD2 SETD7 SETDB1 SFN SGF29 SGK1 SGMS1 SGMS2 SGPL1 SGPP1 SGPP2 SH2B1 SH2B2 SH3GLB1 SHC1 SHC2 SHC3 SHC4 SHMT1 SHMT2 SI SIN3A SIRT1 SIRT2 SIRT3 SIRT4 SIRT5 SIRT6 SIRT7 SLC17A5 SLC19A1 SLC25A11 SLC25A20 SLC25A32 SLC25A4 SLC27A2 SLC27A5 SLC2A1 SLC2A2 SLC2A4 SLC33A1 SLC37A4 SLC46A1 SLC5A1 SMARCA2 SMARCA4 SMOX SMPD1 SMPD2 SMPD3 SMPD4 SMS SMYD1 SMYD2 SMYD3 SNPH SOAT1 SOAT2 SOCS1 SOCS2 SOCS3 SOCS4 SOCS6 SOCS7 SORBS1 SORD SOS1 SOS2 SPAM1 SPHK1 SPHK2 SPI1 SPIN1 SPR SPTLC1 SPTLC2 SPTLC3 SQLE SQSTM1 SRC SRD5A1 SRD5A2 SRD5A3 SREBF1 SRM SSRP1 ST3GAL1 ST3GAL2 ST3GAL3 ST3GAL4 ST3GAL5 ST3GAL6 ST6GAL1 ST6GAL2 ST6GALNAC1 ST6GALNAC3 ST6GALNAC4 ST6GALNAC5 ST6GALNAC6 ST8SIA1 ST8SIA5 STAR STAT3 STK11 STOML2 STRADA STS STT3A STT3B SUCLA2 SUCLG1 SUCLG2 SULT1E1 SULT2A1 SULT2B1 SUPT16H SUV39H1 SUV39H2 SUZ12 SYBU SYNJ1 SYNJ2 TAF1 TALDO1 TAMM41 TBC1D7 TBXAS1 TCIRG1 TDRD3 TECR TELO2 TET1 TET2 TET3 TIMM10 TIMM10B TIMM13 TIMM17A TIMM21 TIMM22 TIMM23 TIMM44 TIMM50 TIMM8B TIMM9 TKFC TKT TKTL1 TKTL2 TM7SF2 TOMM20 TOMM22 TOMM40 TOMM5 TOMM6 TOMM7 TOMM70 TP53BP1 TPI1 TRAK1 TRAK2 TRDMT1 TREH TRIM24 TRIM33 TRIP10 TSC1 TSC2 TTI1 TUSC3 TYMS UAP1 UAP1L1 UBE2L3 UGCG UGDH UGP2 UGT1A1 UGT1A3 UGT1A5 UGT1A6 UGT1A8 UGT1A9 UGT2A1 UGT2A3 UGT2B17 UGT8 UHRF1 UHRF2 ULK1 ULK2 ULK3 UQCRB UQCRC1 UQCRC2 UQCRFS1 UQCRH UQCRQ USP12 USP15 USP16 USP21 USP22 USP3 USP30 USP44 USP8 UST UXS1 VAC14 VEGFA VEGFB VEGFC VEGFD VIM WDR24 WDR5 WDR59 WDR82 XPNPEP3 XYLB XYLT1 XYLT2 YWHAB YWHAE YWHAG YWHAH YWHAQ YWHAZ YY1 ZBTB33 ZBTB38 ZBTB4 ZFP57
